Paper: PMC12646006 (part 1 of 2)
Gene lists read by software from the paper's tables and supplementary files (Rummagene). Names were converted to human gene symbols, whatever the organism studied; row order is not kept.

Column: jvi.01535-25-s0002.pdf-0-Unnamed_0
Genes (105): ACD AAGAB ADD3 ABHD14B ABT1 ACTG1 ACTL6A COQ8B ABCF3 ACTR5 ACADM AASDHPPT ACTR1B ACTR8 AARS2 ABCB6 ACTBL2 ACBD3 ACLY ACOT2 ABCC4 ACTR2 ADARB1 ACOT1 ADAM9 ABI1 ACADS ACOT7 ACSS2 ADH5 ACAD8 ADD1 ACO2 ACAP2 AAK1 ACTR3 ACAT1 ACAD10 ACP6 ABCE1 ADPRS ABL2 ACY1 ACSL3 ACOT8 ABRACL ACAD9 ABCF2 ACAA2 ACYP2 ACP1 ACADSB ACOT9 ACP2 ACSF3 ADK ACSL4 ABI2 ABHD10 ADA ACTR1A ADAR AAMP ABCD3 ABHD16A ACOT13 ACAD11 ABCB10 ABR ACTR10 ACSL1 AATF ADAM15 ADAM10 AACS ACTA1 ACADVL AAR2 AARS1 ACACA ADAM17 ACAA1 ACIN1 ACTB ABCC1 ABCF1 ABHD5 ABCB7 ABCC2 ACO1 ABHD12 ADNP ADPGK ACYP1 ACOX1 ACBD5 ADI1 ACTN1 ACTN4 ACBD6 ACAT2 ABLIM1 ABHD11 AAAS ABCD1

Column: jvi.01535-25-s0002.pdf-1-ADRBK1
Genes (117): ANKHD1-EIF4EBP3 AKR1C3 ALG8 ALG2 ALG1 ALKBH5 AFAP1 AHSA1 AGFG1 AFF4 ANAPC5 ALDOC ALG5 AKT2 ANKH AKR1A1 ALDH9A1 AIDA ALDH3A2 AGMAT ALCAM AGPAT1 ANAPC7 ALPP ANO10 ANAPC4 ANKMY2 ANLN AIMP2 ALG14 AIFM1 ALDH7A1 AK3 ALDOA ALAD ANAPC10 AGPAT3 AIF1L AKT1 ADSL AGA ADRM1 AK1 AGPS AKAP12 AGPAT2 ANAPC1 AGL ALDH1L2 ANP32A AHCTF1 AKAP9 ANKRD28 ANKZF1 ANP32B AIMP1 ALDH2 ALDH16A1 ALG9 AGTRAP AK2 ANKS1A AMDHD2 AHCY ANKFY1 ALDH18A1 GPAT4 ADSS2 ANO4 AKAP1 ANKRD40 AKR7A2 ANAPC15 ANKRD52 AGRN ALG10 ANO6 ALG6 AMPD2 AHNAK2 ANAPC2 AGPAT5 AKR1B1 ALB AMMECR1L ALPI ANKRD54 AMFR AMOTL2 AKAP13 ALDH3B1 ALDH4A1 AEBP2 ALYREF AIFM2 ANKRD12 AGK AHNAK ALDH1B1 AKAP8 ALG13 ANP32E ANKRD17 ANKLE2 AIP AKAP17A ALG3 ALG11 ALDH5A1 AKT1S1 AFG3L2 AGAP3 ANKRD13D AKR1C1 AHCYL1 AKAP8L AGFG2

Column: jvi.01535-25-s0002.pdf-2-ANP32E
Genes (114): ARL2BP AQR AP2S1 ARID1A ANXA11 ARID2 ARHGEF1 AP5Z1 APEX2 APEX1 AP2A1 AP3S1 ARF4 ANXA6 ANXA4 APOA1 ANXA2 ARIH1 AP5B1 ARID4B APP ARHGAP18 APAF1 ARL1 ARHGEF10 ARHGAP35 ARHGAP5 AP1G2 API5 APMAP ARL6IP4 ARFGEF1 APOL2 ARF5 ANTXR1 ARMC8 ARG1 ARMC1 ARF6 ARL3 ARIH2 APRT ARL6IP6 AP4B1 ARF3 ARF1 ANPEP AP2M1 APOBEC3C ARL6IP1 AP4M1 ARFIP1 APOOL AP3D1 ARCN1 APIP ARL8B AP1B1 ARFGAP1 ANXA8 ANXA1 AP1G1 ARL2 ARMC6 APBB1IP AP4S1 APOBEC3B AP5S1 ARG2 ARHGEF7 ANXA8L1 ARFGAP2 ANXA5 ARHGEF2 ARHGDIB ANXA3 ARL6IP5 ARMCX3 ARFGAP3 ARHGAP11A ARHGAP40 ARHGAP1 ARHGEF16 APH1A ARFRP1 AP1M1 ARL6 ANXA7 AP3B1 ARHGAP17 AP3S2 AP1S1 ARFGEF2 NAXE APPL1 APC AP3M1 ARFIP2 ARMC10 ARHGAP33 AP2B1 APLP2 ARAP1 ARHGDIG APEH APOO ARHGAP12 ARAF APOE APOB APTX ARHGAP21 AP2A2 ARHGDIA

Column: jvi.01535-25-s0002.pdf-3-ARNT
Genes (115): ARRB2 ATP6V1H ASPSCR1 ATP5PD ATP6V1A ASRGL1 ATPAF2 ATP2B1 ASL ATG9A ATG4B ATP11C ASB6 ATRIP ATP6V1F ASS1 ATP6AP1 AURKA ARRB1 ATP5MF ATP2C1 ATP2B4 ATP6V1G1 ATP6V0A2 AVEN ATP6V0A1 AVL9 ATP5F1A INTS13 B4GALT3 ASF1B ATP5MG ATIC DMAC2 ASCC2 ATP5PO BABAM1 ATP5F1C ATP2A2 ATF7 ATG2A ATP1B1 ATP13A3 ARPC3 B3GAT3 ATF1 ATN1 ATPAF1 ATP5ME ATP6AP2 ATP5PF BAG1 ATP6V1C1 ASXL2 ATG5 ATOX1 AXL ASPH ASB9 ATAD3A MT-ATP6 ATG13 ATP6V1E1 ATAD3B ATRX ATAD1 B2M ATP6V0C ATP13A1 ASF1A ATP1A1 ATP5PB BAG3 ATXN2 ARSA AURKB ATP6V1D ARPC5L ASNSD1 ATP6V1B2 ATR ATXN10 ARPC5 ATP6V0D1 ARPC1B ATAD2 ARPC4 ATG7 ATL3 ATG3 B3GALT6 ATP5F1E ATP5F1B ATP5MF-PTCD1 ATE1 ARPC1A AUP1 ATL2 ASAH1 ATXN2L ATF6B ATP5F1D ASH1L ARPP19 B4GALT1 BAG2 ASCC3 ASMTL ASNS ATP1B3 ATM GET3 ASCC1 ASH2L ARPC2

Column: jvi.01535-25-s0002.pdf-4-BAG4
Genes (114): BCL7C BAX BRCC3 BRAT1 C12orf57 BPNT1 BCL7A BAG6 BRAP BUD31 BSDC1 BCAP31 BOLA2B BRWD1 BID BLOC1S3 BNIP1 BIVM-ERCC5 BUD13 BZW2 C11orf58 BTF3 BRI3BP BOD1L1 BNIP2 EDRF1 BLVRB ATG101 BRD2 BTF3L4 BSG BMS1 BUB1 BKGD BLMH BRD8 BLVRA BBX RIOX1 BCL2L1 BROX BOLA3 C11orf68 BLOC1S1 VPS35L C12orf43 BZW1 BCL9L BET1 UQCC3 BABAM2 BCLAF1 BCAR3 BCAS2 BAK1 BICD2 BEND3 RLIG1 BCL2L13 BYSL RTRAF METTL26 BUB3 BASP1 TSPOAP1 BICC1 ARMH3 BMP2K BLM TIGAR BAG5 BAZ1A BOP1 BTN3A2 BCL2L12 BCKDHB BRK1 BCS1L BPHL EMSY BAZ2A GON7 BIRC6 ARPIN-AP3S2 TMEM263 BPIFB6 CFAP20 BCCIP BAIAP2 BET1L HIKESHI MYG1 BCL10 BTAF1 BPTF BCAT2 BCAR1 BCKDHA BAIAP2L1 BST2 BUB1B BDH1 SPINDOC SELENOH BRD4 BIN1 C15orf40 NOPCHAP1 BRIX1 BANF1 ATP5MJ BAZ1B BLOC1S2 BCR

Column: jvi.01535-25-s0002.pdf-5-C16orf87
Genes (115): CBL FAM241A ADISSP PAXX ARK2N CAND1 ODR4 C1orf50 CAAP1 CASC3 C5orf24 CARS1 MICOS13 CBX4 CAP1 CAPG UQCC4 TMEM267 C5orf22 C1QBP C5orf15 C6orf47 CAB39 HPF1 CASP2 GLMP CALCOCO2 MYDGF RAB5IF CACYBP TIMM29 CARS2 C1QTNF6 CAST CAPRIN1 CAPN7 CBS KPLCE RIMOC1 CAMLG C1orf122 CHLSN LDAH CBR1 CAPZB BACC1 C6orf89 CANX CARM1 CAPN2 C1orf35 C1orf52 GOLM2 CBFB NOL4L C3 CBX1 CFAP298 CALR CAPN3 C8orf33 CAPNS1 CANT1 INTS15 RMP64 CAMK2G CAPZA2 CALD1 C9orf78 HMCES CBX3 C2CD2 C3orf38 CASK SPOUT1 CALM3 FIRRM BORCS6 TRIR TSLIG2 CASP10 MISO1 CASP9 GATD3 CAV1 QNG1 CAT CAMK1 CACTIN CALU C17orf75 NCBP3 CACNA2D1 CZIB CARNMT1 BBLN CASP7 CAP2 FAAP100 CARD6 CALML5 DCPH1 C19orf25 CARHSP1 CASP14 CAPN1 C8orf82 CAPZA1 CASP8 CAD CAMSAP2 C19orf33 C9orf40 CASP4 CASP3

Column: jvi.01535-25-s0002.pdf-6-CBX5
Genes (115): CDC34 CC2D1A CCDC93 CCT5 CCNY CDYL CCDC90B CDK6 CCT2 CCZ1 CDC42SE2 CFAP36 CDK7 CCNC CDKN2C CD58 CDCA2 CD151 CDC42BPB CDC40 CDK5RAP2 CCDC86 CCAR1 CCDC137 CCDC22 CDC23 CD55 CCDC6 CCT4 CD63 CCDC51 CDA CDC45 CDC20 CC2D1B CDK4 CDC7 CD47 CDK5 KYAT3 CDC42 CDKAL1 CDC5L CELF1 CDKN2A CD320 CDV3 CCDC12 YJU2 CDT1 CDIPT CCDC47 CDK2 CDK5RAP3 CCDC97 CCT7 CDK2AP1 CDC16 CD59 VPS50 CBX8 POLR1G CCDC25 CCDC9 CD68 CCDC134 CCDC50 CD9 CDSN CCDC43 CEBPB CD2BP2 CDC37 CDC26 CCS CCNB1 CDC42EP4 CDC42BPA CCNK CDCA7L CCT8 XTBD1 CDK16 CD81 CDC42EP1 CCT6A CD44 CCNT1 CDCA3 CCDC124 CDK13 CCT3 CD2AP CEBPZ CCNB2 CDC123 CD109 CDC27 CDK9 CDK1 CCNDBP1 MIX23 SGF29 CCNB1IP1 CCDC88A CDK11B CCNH CCDC59 HDHD5 CD276 CDC73 CDKN2AIP CD46 CDK12 CCNL1

Column: jvi.01535-25-s0002.pdf-7-CENPB
Genes (118): CIAPIN1 CMIP CHCHD3 CEP55 CHCHD6 CLTB UTP4 CMAS CLPTM1 CENPF CIRBP CLPTM1L CKS2 CLEC2B CERS2 CHM CNOT1 CMPK1 CLASP2 CKAP4 CLP1 CHCHD4 CEPT1 CNNM3 CHEK1 CNOT2 CLMP CEP41 CLN6 CHRAC1 CENPV CHID1 CHST3 CMSS1 CHURC1-FNTB CGREF1 CLIP1 CFDP1 CNOT8 CNOT3 CLPB CFL1 CIZ1 CNBP CHP1 CHD1 CENPH CMC1 CHKA CNN3 CMC2 CHD8 CLPP CNIH4 CHD4 CHTF18 CHST14 CHAF1A CNN2 CNOT11 CLTC CHAMP1 CHD3 CHCHD2 CKAP5 CIB1 CHD5 CLPX CISD1 CHMP2A CHCHD5 CLK3 CHMP4B CHMP4A CHMP1A CEP170 CHMP5 CISD2 BLOC1S4 CLSPN CHD2 CHMP2B CGGBP1 CMBL CNDP2 CLCC1 CHORDC1 CKS1B CHCHD10 CLNS1A CHAC2 CETN2 CHMP6 CIT CFL2 CLIC1 CLIC4 CKAP2 CLN3 CHAF1B CLTA CLINT1 CNOT10 CKB CNOT7 CIAO1 CEP97 CLTCL1 CLASP1 CLASRP CEP85 CHERP CHTOP CLCN7 CHMP7 CLGN CERS5 CHUK

Column: jvi.01535-25-s0002.pdf-8-CNP
Genes (118): CSPG4 CORO2A COMMD4 CRIP2 CNPY3 COG2 CSK CPSF7 COQ9 CS CSNK2B CREG1 COPS7A COMMD3 COG5 CORO1C CPD CPNE8 CORO1B COL12A1 COX17 COMMD8 COMMD7 CPT2 COIL CRADD CRTC3 COPB2 CPSF2 COX15 COX7A2 CRIP1 COPS2 COX5B COASY COA6 CRK COA3 CPSF1 CPSF4 CRTAP COQ3 COPS6 CREB1 COX6C COG8 COPS5 COX11 COL3A1 COPS8 INTS11 COX4I1 CRKL COPB1 CRYZL1 CSNK2A2 COG6 CPLX1 COG4 COMMD10 COPG2 COPS4 CSNK2A1 COX20 CPSF3 CPS1 CSNK1E CSNK1D CPNE3 COG1 COQ5 COPS3 COL7A1 COMMD9 COMT MT-CO1 COBL CRYZ CPT1A COMMD6 CSE1L COX7C CERT1 MT-CO2 CPNE1 CSDE1 CRLF3 COMMD3-BMI1 CORO7-PAM16 COPG1 COX5A CNPY2 COTL1 COPRS COPZ1 CRNKL1 CRCP CREBBP CPOX COX6B1 COX6A1 COX7A2L COPE COPS7B COMTD1 CSNK1G3 CSNK1A1 COPA CNPY4 COA4 COMMD2 COMMD1 CRELD2 CPSF6 COL4A2 COG3 CPPED1 COG7

Column: jvi.01535-25-s0002.pdf-9-CSRP1
Genes (118): DAP3 CTSA DAZAP1 CWF19L1 DDX23 DCUN1D1 CUL4A CUTA DAGLB DDX19B DDX39A CWC15 MT-CYB DDX39B CTNND1 DAPK3 CYP51A1 DCAF7 DCTN3 CXXC1 CYFIP1 CYCS DAB2 DAD1 CTTN CSTF2 DDX31 CTU2 DAG1 CUL4B DDRGK1 DDAH2 DARS2 DCTN5 CTDSPL2 DDX27 CWC22 DBT DAXX CUX1 DDI2 DDB1 CTBP1 CTH CSTF1 CTCF CYC1 DDA1 CTSL DDX21 CUL1 CXADR CYB5A DDOST CTNNBL1 CYB5B DDX18 CTNNAL1 TKFC CXorf38 CTSC DCTN2 DBNL DBI DCAF8 CTSD CTSB CTBP2 CYBA DDX24 DDX17 CUL5 CYB5R1 DDT DCAF16 DCUN1D5 DCTD CTNND2 DCAF11 DCP1A CTPS2 DDAH1 CTDP1 STEEP1 CUL2 MIA2 CTPS1 CTNNA1 CYB561D2 CTTNBP2NL CSTB CTR9 CYB5R3 DCD DDB2 DDX20 DARS1 DCAF13 DCXR DCPS DDX1 DDX19A CYP20A1 CUL3 CTNNB1 DCTPP1 CUTC CWC27 DCTN4 DBN1 DDR2 DCK DCAKD CSTF3 CTSZ DBR1 DDX10 DCTN1

Column: jvi.01535-25-s0002.pdf-10-DDX3X
Genes (115): DHX37 DKC1 DNAJB6 DNAJB11 DDX54 ESS2 DENR DFFA DGKE DDX52 DDX60 DOCK2 DDX47 DECR2 DHCR24 DDX56 DNAJA4 DNAJC2 DHX16 DDX6 DLST DMD DHX40 DDX49 DIAPH1 DDX51 DENND4C DNAJC9 DHPS DNMT1 DIP2A DNAAF2 DDX42 DNAJC15 DHTKD1 DHRS1 DNM2 DDX50 DHX38 DDX5 DEPDC7 GSDME DNAJC1 DNAJA2 DNMBP DHRS11 DNAJC8 DNAJA3 DNAJC17 DMAP1 DNPH1 DHX8 DNPEP DENND5B DHX34 DNAJC10 DNTTIP2 DHX15 DNAJC21 SLC49A4 DHX57 DLG1 DNAJC5 DNAJC3 DHX33 DHODH DNAJC16 DIMT1 DNAJB4 RIGI DOCK1 DNASE2 DHX32 DHX9 DIP2B UTP25 DNAJC7 DNAJC13 DEGS1 DHDDS DNAJB12 DNAJA1 DLGAP5 DHRS4 DICER1 DHRS7 DHCR7 DESI1 DHX36 DDX55 DIS3 DECR1 DNAJB1 DDX59 DHRS7B DNLZ DHX30 DLAT DERL1 DERA DLD DHFR DIAPH3 DDX46 DNTTIP1 DLGAP4 DERL2 DIABLO DNM1L DEK DNAJC11 DIDO1 DHX29 DIAPH2 DDX41

Column: jvi.01535-25-s0002.pdf-11-DOCK5
Genes (114): DPM1 EIF1AD EEF1G ECD DSP DUS2 EIF2D DPH1 EAF1 DPM3 DTYMK DPY30 DROSHA EIF2A DST ECHS1 DYNC1H1 EHD1 DRG2 DTX3L EIF1B DPYSL3 EHBP1L1 EDC3 DYNC1LI2 DR1 EEF1E1 EIF2B2 EIF2AK2 DUSP12 EIF1 DOP1A DPF2 DPP3 DUS3L DYNLRB1 DPH3 ECHDC3 EDC4 ECSIT DSCC1 ECE1 AGO2 DSG2 DPH5 DYNLT3 EIF2B1 DUS1L AGO3 DPP7 DYRK1A EFR3A EEFSEC EBNA1BP2 DOHH EIF2B3 DTL EHBP1 EEF1B2 AGO1 DTNBP1 DPCD DSN1 DYNLL2 ECE2 EHD4 EED EEF1A2 EFTUD2 EIF2AK4 DYNC1LI1 DUSP9 DOLPP1 DUSP3 EDEM3 ECI1 EHMT2 DPP9 EEA1 E2F4 EEF1A1 DPYSL2 DSTN EBP DXO DSC1 DYNC1I2 DRAP1 EFHD2 EIF2B5 DVL1 ECHDC1 EDF1 ECH1 EARS2 DPH2 EHMT1 EGFR EIF2B4 DYNLT1 EEF1D DUT DSG1 EGLN1 EEF2 EI24 DRG1 DTD1 ECI2 VPS26C DOCK7 DYNLL1 EHD2 DPAGT1

Column: jvi.01535-25-s0002.pdf-12-EIF2S1
Genes (117): ERP44 ENAH ERI3 EPS8L2 SELENOI EPCAM EML3 ENO2 EIF3J EPPK1 EPS15 EIF4B EPDR1 ELP2 EPN2 ELOF1 ERMP1 EMC10 ERLIN1 EIF5A ERI1 ERCC4 ENG ELOVL1 EMC7 EPB41L2 ELP6 ERC1 ERO1A ERH ESRRA EIF3B EML2 EPM2AIP1 ESRP2 ESF1 EIF6 EIF3E EIF4G3 EMC9 EIF4A2 EMC4 EPHX1 ERAL1 EML4 ENO3 EMG1 ERLIN2 ERBB4 EIF3K EPS15L1 ERF ERGIC1 ERP29 EMC8 EIF4E2 EIF4A1 EIF5B ENO1 EIF4H EIF4G2 EPB41L1 TEPSIN EIF3G EIF4EBP2 EIF3H ERCC3 EPN1 EMP3 ESD ELP4 EP400 EIF3D ELAVL1 ELOVL5 ENSA ERCC6 ERGIC3 ENOPH1 EIF3A EIF3I ELP5 EIF3L EIF2S2 EIF4ENIF1 EIF3C ENY2 ELMO2 EIF4EBP1 ERCC6L ERCC2 EIF3F EIF2S3 EPB41 ELL ERLEC1 EIF4G1 ERAP1 ERBIN EMC3 EMC2 EIF4E EPHA2 ELAC2 EIF5 EIF4A3 EIF3M ENOSF1 ESPL1 EPHX4 EMD EMC1 ELMO1 ADGRE2 ERGIC2 ELP3 EPRS1

Column: jvi.01535-25-s0002.pdf-13-ESYT1
Genes (117): ESYT2 FAM91A1 HGH1 TIMCC EZH2 FAM114A2 FAM3C FASTKD2 ETF1 EYA3 ETFA FANCD2 OTULIN FARSA F11R FBN1 EWSR1 FASTKD3 TSLIG3A FARS2 SLX9 EXOC6 DENND10 FAR1 F5 EVPL PHETA2 EXOSC2 RTL8A FAM50A TSLIG3B EXOSC9 ABRAXAS2 ETNK1 FBL FBXO2 EXOC3 EXOSC8 EXD2 FAM111B SACK1D F3 EXOSC7 FANCI EXOC5 EXOC4 FBXO22 FBXO11 FAM120C FAIM RIPOR1 FARSB FAM114A1 NIBAN2 EXOC7 RAMAC FAM107B FADD PRXL2A EXOSC5 EXOSC4 MIGA1 FBXO28 FBXL17 FBLN1 EXOC2 FAM168B TASOR FAF1 SIRAL1 FAF2 FARP1 FABP5 EXOSC6 FAHD1 FAU FAM120A EXOG CIAO2A EXOSC3 FAM3A ETFDH F2 EXOC8 TCAF1 MCRIP2 FAM162A PSME3IP1 SACK1H EXOSC1 EXOSC10 FAM111A FASN EXOC6B FASTKD5 OTULINL MIMS2 CIAO2B FAS RETREG3 MIMS1 FAHD2A ETFB F8A1 FADS3 NIBAN1 FAH FADS1 FBXO3 FAM177A1 FAM20B FBXL18 FBXO21 EZR CYRIB EXOC1 ETHE1

Column: jvi.01535-25-s0002.pdf-14-FBXO30
Genes (116): G6PD FLNA FECH CMTR1 FBXO38 FLYWCH2 FLCN FHOD1 FKBP5 FCHO2 GALK1 FXR1 FLOT2 FEN1 FOXRED1 FHAD1 FRMD3 FRS2 FHL2 FMNL2 FLOT1 FERMT1 FKBP3 FNBP1L FBXO7 FBXO6 FDX1 G3BP1 FIS1 FNDC3B GABPB1 FRG1 FRYL FGG FUBP1 GAGE2B GALK2 GABARAPL2 FTH1 FXR2 FDXR GABARAPL1 FKBP8 GALM FTSJ1 FLII FKBP1A FCF1 FXN FGB FERMT2 FIBP FUBP3 GALNT10 FKBP15 FHL3 G3BP2 FUNDC2 FHL1 FUOM FOLR1 FNBP1 FOXK1 FDPS FLAD1 FKBP14 FKBP9 FLNC GALNT1 CEP43 FZR1 FIP1L1 FEZ2 FMR1 FCSK FKBP4 FYTTD1 FYCO1 GADD45GIP1 GAGE7 FUS FTL FKBP10 FOSL2 FMNL1 FLG2 GAGE12H GABPA FN3K FBXW11 FBXO9 FN1 FPGS FH FTO FTSJ3 FLNB FNDC3A FNBP4 FLVCR1 FN3KRP FUNDC1 FBXO4 GABARAP FSCN1 GAK FOXC1 FPGT GALE FNTA FOCAD GAA FER FKBP2 FDFT1 G6PC3

Column: jvi.01535-25-s0002.pdf-15-GALNT2
Genes (116): GNAI1 GLCCI1 GLTP GGH CASTOR1 GATAD2A GATAD2B GAMT GMPPA GGA2 LOC102724197 GEMIN2 GIPC1 GDA GINS1 GMNN GCAT GFM2 GALNT7 GBF1 GINS2 GCLM GLOD4 GNA11 GCC2 GDAP2 GNB4 GNAI2 GLT8D1 GLRX GNPNAT1 GLUD1 GLB1 GAPVD1 GLRX3 GGCX GATA2 GLYR1 GIT1 GCSH NOP53 CPTP GNAI3 NIPSNAP2 CASTOR2 GEMIN5 GMPS GIGYF2 GDAP1 GNL3 GNL3L GANAB GCC1 GDE1 GART GEMIN4 GINS4 GMIP GLMN GLRX5 GNA13 GDPD3 GMEB2 GGPS1 GAR1 GNAS GNG12 GNPDA2 GNPDA1 GNB2 GINS3 GNL2 GDPGP1 GLA GLUL COLGALT1 GGA1 GNAQ GHITM GID8 GAN GNE GM2A GMFB GCN1 GFM1 GMDS GNPAT GCDH GNB1 GLE1 GCFC2 GBE1 GDI1 GNL1 GBA1 GAPDH RACK1 GCHFR GEMIN6 GLG1 GCLC GGT1 GDI2 GIT2 GMPR2 GGCT GNG5 GMPPB GFER GK GBP2 GET4 GLS GLO1 GFPT1

Column: jvi.01535-25-s0002.pdf-16-GNPTAB
Genes (118): GSK3B GSS GTF3C4 GOLIM4 GYS1 GSN GTF3C3 ADGRV1 GTF2H1 GON4L GPI GRIPAP1 GOT1 GOLPH3 GOLGA2 GRPEL1 GTF2A2 GOPC GSK3A H3-3B GSTM4 GOT2 GRWD1 GSR GPATCH8 H2AZ1 GPHRA GORASP1 GTF2E2 GPRC5A GOLM1 GSDMD GPR107 GPD2 GYG1 GPS1 HAUS5 GPRIN1 GTF2B HARS1 GTSE1 GOLGA5 MACROH2A1 GTF3C1 GTF2F2 GSTT2B GRPEL2 GRAMD2B GOSR1 GSTCD GORASP2 GOLT1B GSTM1 GPX8 H1-10 GPN1 HAT1 H1-0 GPHN GOLGA1 HACL1 GPN3 GPKOW GRN GTPBP6 GRAMD1A HAS1 H2AX GPN2 GOLPH3L GPX4 GPX1 GSPT1 HAUS1 HAL GTPBP10 GPAA1 GTF2A1 GRSF1 GOLGB1 GNS GUSB GSTO1 GTPBP4 GUK1 GTF2H2C HADH GTPBP1 GXYLT1 GTF3C5 HAGH HADHA GSTT1 GTF2E1 GTF2F1 GSTK1 HARS2 GTF2H3 GSTM3 GPATCH4 GSTZ1 GOLGA7 GOSR2 GOLGA4 GRB2 GTF2H4 GRAMD1B GOLGA3 GPD1L GPATCH11 HADHB GTPBP3 GSKIP GTF2I HAUS4 GRHPR HAUS2 GTF3C2

Column: jvi.01535-25-s0002.pdf-17-HAUS6
Genes (114): HIF1AN HNRNPD HNRNPA1 HERC4 HMGB1 HLCS HNRNPH1 HMGN2 HNRNPH2 HERC1 HNRNPM HEATR5A HIGD2A HEXA HNRNPU HINT3 HBS1L HLA-B HGS HERC5 PUDP HMGB2 HLTF HKDC1 H2AC1 H2BC3 HM13 HMGA1 HPCAL1 HECTD1 HNRNPF HLA-A HNRNPH3 HEXB JPT1 ARHGAP45 HECTD4 HDAC6 HINT1 HNRNPK H1-1 HFE HNMT HELLS HAX1 HK1 H1-2 HBA1 HIBADH H3C15 HOOK3 H2BC18 HECTD3 HCCS H4C14 HK2 H2AC7 HDGF HEXIM2 H1-5 HMGCS1 HP1BP3 HDHD2 HNRNPDL HEBP1 HIBCH H2BC13 HBB HEATR1 HEXIM1 H1-4 HNRNPA0 HCFC1 HMGN5 HNRNPUL1 HNRNPUL2 HDDC3 HIGD1A HLA-C H1-3 HMGB3 HERC2 HNRNPA2B1 HMOX1 DNAAF5 HDAC7 HIP1 HEBP2 HMBS HEATR5B HMGCL HNRNPR HDGFL2 HNRNPL HNRNPLL HEATR6 HMOX2 HINT2 HNRNPC HMGN1 HDAC3 HDAC2 HBG1 HDAC1 HEATR3 HDDC2 HELB HAUS7 HDLBP H3C1 HIP1R HMG20A HNRNPAB HNRNPA3

Column: jvi.01535-25-s0002.pdf-18-HPDL
Genes (116): ILF3 IDH1 HS2ST1 IFRD1 ILK ILF2 HRAS IMP3 BPNT2 ID1 HTR3D HSPE1 HACL2 ICAM1 HTT HSPA13 INTS3 IBA57 HSD17B8 IDH3G HSD17B7 ICMT IKBIP IFIT3 IFI16 IMPDH2 IARS2 IFT25 IFI35 IAH1 IFIH1 INTS12 HTRA2 HSPA1B HSBP1 IDH3A HUS1 HUWE1 INPPL1 INO80B HSPBP1 IMPA1 HSP90AB1 IGF2BP3 IL18 INPP1 IFIT1 HSPA8 RIDA HYPK INTS4 IDH3B IMPA2 INA HSD17B4 HRNR IMPDH1 HSD17B10 IFIT2 IDI1 IGHMBP2 IGF2BP1 HSPA14 IKBKG IGF2R HYI INPP5K IGF2BP2 INTS1 HSF1 HPS3 MRPL58 INF2 IDE HPRT1 HSDL1 HTATSF1 ICAM2 HSPA4L HSDL2 HSD17B11 HSP90B1 IFITM2 IFITM3 HPS5 HSPB8 INCENP HYOU1 INTS2 IFRD2 IARS1 HSPA4 HSP90AA1 IER3IP1 HSPA5 IMMT INTS5 IKBKB HSPB1 HSPD1 HTATIP2 IMP4 HSPE1-MOB4 IFITM1 HSPA9 IFT27 IGBP1 IFI27L2 IDH2 HSD17B12 HSPH1 IGF1R ILKAP IK HPS6 ELP1

Column: jvi.01535-25-s0002.pdf-19-INTS6
Genes (117): KIF13A KDM5C ITM2B C2CD5 KIF14 IRGQ IVD JUN ECPAS ITGA3 KCTD3 ISY1-RAB43 KCTD10 ITPRIP KIF20A KCTD5 KCTD9 IWS1 ISCA1 IVNS1ABP KCNK1 KIF15 KCNAB2 KDM3B KDELR2 IRF2BP2 KCNN4 ITGA2 KARS1 ITGA1 KDM1A WASHC4 ITSN2 JUP KIF11 RELCH NHSL3 KAT8 ISCU FAM234A IPO11 IPO9 KHDRBS1 IPO5 ICE1 INTS7 JTB ITGA5 KDM2A ISG15 JUNB KIFBP ITPA POGLUT3 LNPK ITGB4 ITCH ITPR1 CCAR2 INTS9 KIDINS220 IPO8 CIP2A KCMF1 IPO4 JMJD1C KIF21A KDM5B ITGB5 IRS2 ITGAV POGLUT2 KIF18B IQGAP1 IRF2BP1 GPALPP1 ITSN1 KDELR1 JMJD6 ITPR3 IRF3 ITGA6 ITGB1 IQGAP3 IREB2 ISCA2 KANK2 KDSR KIF1C WASHC5 PCLAF KCTD15 KATNB1 JUND IPO7 KATNA1 ITPK1 KIAA2013 ISOC1 KIAA1671 KEAP1 IRF2BPL KIF1B IRAK1 JAGN1 ISOC2 IST1 KHSRP PRORP SHTN1 ISG20L2 VIRMA KANK1 IPO13 JAK1 KAT7 PUM3

Column: jvi.01535-25-s0002.pdf-20-KIF22
Genes (117): LIN7C LGALS1 LAMP1 KPNA1 LBR KRT8 LAGE3 LDHB LMAN2 KIF23 LEMD2 KRT14 LDHA LENG8 KRT7 KIF4A LARP4B LARP7 LENG1 LLGL1 KIF2C LAMA5 KIF5B KPNA3 KRI1 LIG3 KLC2 LAMTOR4 LCLAT1 KLC4 KRT78 KIRREL1 KRT72 KPNA6 KLF5 KRT13 KRT6C LAS1L KPNA2 KLF16 KNTC1 LGALS3BP LGALS7B KRT5 LIPA LAMC1 LIMA1 KRT18 LAMP2 KPNB1 LEPROTL1 KRR1 LARS2 KRT23 KLC1 LIMCH1 KTN1 LGALS8 LEO1 KYNU KIFC1 LIMS1 LARP1 KLHDC4 LASP1 KXD1 LLGL2 KRT2 LDLR LARS1 KPRP LAMTOR2 LETMD1 KRT16 LARP4 LIMD1 P3H1 LAMTOR1 L1CAM LAMB3 LACTB KIF2A LAMTOR3 KRT1 LENG9 KRT77 LGALS3 LIG1 KRT9 KLHL8 LAMB1 LACTB2 KRT80 LGMN LANCL1 KRTCAP2 KNSTRN KIN LIN9 KRT6A KPNA4 LMAN1 KRT6B LETM1 LCMT1 KIFC3 KRT10 LANCL2 KRT19 LAMTOR5 LHPP LAP3 KRT17 LEMD3 L2HGDH KTI12 KNOP1

Column: jvi.01535-25-s0002.pdf-21-LMAN2L
Genes (97): LRP10 LTV1 LRRFIP2 MAK16 LPCAT3 LRRC8E MAP1S MAP2K4 MAGT1 LRRC40 LYPLA1 LSM14A MAD2L1BP LRCH1 LMNA MAP2K2 LYN LYPLAL1 LSS LSM5 LSM14B LSM3 MAD1L1 LRWD1 LZTR1 MAP2K1 MAGEA1 LUC7L LYRM7 LRPPRC MAEA MAN1A2 MAD2L1 LONP2 LRRC8A LYSMD2 MAGOHB LRBA LSM4 LZIC MACF1 LRPAP1 LRRC41 LPCAT1 MAFK LUC7L2 LYAR LMNB1 LSM12 MAGEA6 LMF2 LMNB2 LUZP1 LPP MANF MAN2A1 LYRM4 LRRC47 LTN1 LZTFL1 MALSU1 LRRC57 MACROD1 NAA38 LTBR M6PR LSG1 LNPEP LY6K LRRFIP1 MAOB CARMIL1 LSM7 MALT1 LSM1 MAP2K3 LTA4H LMO7 LYZ MAGED2 LSM2 MAN2B1 LRRC1 LUM MAN1B1 LRRC8D LUC7L3 MAP1LC3B LRP8 LONP1 LRRC59 LSM6 LTF MADD LYPLA2 LPGAT1 LRSAM1

Column: jvi.01535-25-s0002.pdf-22-MAP2K6
Genes (116): MAU2 MCM4 MGLL MAP3K2 MFF MECP2 MCM7 OGA MCTS1 MESD MBD4 MED28 MED21 MDN1 METTL15 MGME1 MCM3 METTL14 METTL13 MFSD12 MAPRE2 MAP7D1 MCCC2 MDC1 MED14 MGAT1 MBNL3 MEF2D MED12 MBOAT7 MED4 MFN1 MED24 MAP4K4 MBD2 SLC75A1 MAX MGMT MAP7 MFN2 MGST1 MBNL2 MED31 METAP2 MAPK1IP1L MAP4 MCM2 BORCS8 MCFD2 MAT2B METAP1 MAPK3 MED1 MCM3AP MAPK14 MED27 MBLAC2 MAPKAPK2 ME2 MED15 MCAM MAP3K7 TMT1A MAP2K7 MAT2A MED10 MEN1 MARK2 TMT1B MCMBP MEMO1 MAPKAP1 MED25 MFAP1 MGAT2 MAZ MARCKSL1 MAVS MCTP2 MCCC1 MEAF6 MCAT METTL3 METTL5 MED20 MED8 MARK3 MED11 MED23 CGAS METTL2B MBNL1 MASTL MEPCE METTL9 METTL16 MFSD1 MDH1 MCM5 MARS2 MAPRE1 METTL1 MBD3 MAPKAPK3 MATR3 MCU MCM6 MED30 MDH2 MAPK1 MCUR1 MARCKS METTL2A MED17 MEA1 ME1

Column: jvi.01535-25-s0002.pdf-23-MGST2
Genes (114): MRPL42 MID1 MICU2 MLYCD MPLKIP MRPL2 MRPL14 MOB1B MPDU1 MRPL22 MRI1 MPG MITF MMAB MLLT1 MPC2 MINPP1 MRPL50 MORF4L2 MICA MIA3 MRPL3 MRPL27 MRPL49 MIER1 UQCC2 MRPL51 MRPL20 MMGT1 MGST3 MRPL18 MRPL12 MOB1A MLF2 MRPL39 MORC3 MRTFA MID1IP1 MLST8 MRPL41 MOB4 MRPL21 MMADHC MLLT10 MKI67 MLEC KMT2A RIOX2 MPI MOGS MRFAP1 MMS19 MRTFB MON2 MIPEP MRC2 MRPL1 MRPL4 MRPL16 MRPL40 MRPL45 MPHOSPH10 MRGBP MRPL48 MORC2 MRPL11 MICAL3 MLH1 MOSPD2 MRPL10 MRPL37 MRPL15 MRPL28 MPC1 MPHOSPH8 MIF MRPL47 MRPL43 MPV17 MRPL44 MPP1 MPZL2 MNAT1 MORF4L1 MOCS2 NIFK MPV17L2 MRPL53 MOV10 MRPL46 MRPL23 MRPL33 MPST MRPL17 MPHOSPH6 MRPL13 MICALL1 MPZL1 MISP MRPL38 MKLN1 MIEN1 MRPL24 MICU1 MOCOS MRPL32 MRE11 MRPL57 AFDN MLKL MPRIP MRPL52 MRM1 MRPL19

Column: jvi.01535-25-s0002.pdf-24-MRPL54
Genes (117): MRPS5 MTCH2 MTX3 MSH6 MRPS16 MTFR1 MYO1C MRRF MYL6B MTDH MRPS22 MYOF MTMR2 NAA20 MSI2 NAA10 MYO9B MUS81 KGD4 MYBBP1A MYLK2 MRPS24 MTOR MT2A MRPS34 MVK MRPS6 MRPS11 MRTO4 MTMR6 MTRR MSMO1 MSRA MYO19 MTR MYH9 MYH15 MUC1 MSTO1 MUC13 MRPS7 MRPS14 MRPL9 MTX2 MTA2 MRPS26 MYPN MYO1E MZT2B MRPS33 MRPS35 MST1R BLOC1S5 MYO6 MTAP MRPS2 MRPS25 MYL12B NAA16 MRPS30 MRPS21 MSH3 MRPS17 MTM1 MSRB3 MTMR12 MYH10 MRPL55 MVP MRPS9 MYH14 MYO10 MTX1 MTFP1 MTHFS MTPN MTF2 MMUT MT1E MTA1 MRPS23 MZT1 STK26 MYO18A MRPS18B MSH2 MTMR14 MTPAP MTIF2 MSN MTHFD1L MYCBP2 MYCBP MTA3 MRPS18A HEMK2 MYO1G MTG2 NAA15 MTHFD2 MRPS10 MTERF3 MTHFD1 MRPS28 MYL6 MRPS15 MYADM MVB12A MRS2 MTMR1 MTCH1 MYO1B MVD MRPS31 MRPS27 MTO1 COPS9
